Paper: PMC8863895
Source: Rummagene, which extracts columns of genes from supplementary tables. Genes are given as human symbols even where the study used another organism, and not in the table's order.

Column: 42003_2022_3094_MOESM4_ESM.xlsx-Fig_7b-Figure_7b; 42003_2022_3094_MOESM4_ESM.xlsx-Fig_7c-Figure_7c; 42003_2022_3094_MOESM4_ESM.xlsx-Fig_S9-Unnamed_1
Caption: and the supplementary information (uncropped gel and blot images are shown in Supplementary Fig. **1**)  Supplementary Data 1
Genes (5): C3 C5 C6 C7 C9
